Paper: PMC10142396
Source: Rummagene, which extracts columns of genes from supplementary tables. Genes are given as human symbols even where the study used another organism, and not in the table's order.

Column: KONI_A_2204753_SM7882.docx-1-Protein
Caption: Supplemental Material  Click here for additional data file
Genes (6): HK1, HK2, IDO1, TDO2, TPH1, TPH2
